Paper: PMC10813759
Source: Rummagene, which extracts columns of genes from supplementary tables. Genes are given as human symbols even where the study used another organism, and not in the table's order.

Column: biomedicines-12-00008.nxml-Table_2-Gene
Genes (7): VEGFA IDH1 MGMT PTEN EGFR CDK4 TP53
